Paper: PMC5215527 (part 2 of 2)
Gene lists read by software from the paper's tables and supplementary files (Rummagene). Names were converted to human gene symbols, whatever the organism studied; row order is not kept.

Column: srep40154-s4.xls-3_Disease-related_genes-Unnamed_8
Caption: Supplementary Table 3
Genes (826): RFFL, S100A1, ROS1, MAT2B, SELE, RHOA, IL13RA2, POMC, KDR, NPPA, ATP2B1, MAS1, VIM, SST, COMT, IGFBP2, MMP9, EDN2, PPP3CA, ALOX5, FAS, CAMK2G, SERPINB2, SLC4A4, SERPINA6, ANPEP, SLC14A2, CCL2, ATP6AP2, HSPA8, SLC2A4, PDGFB, GSK3B, ADRA2C, SOD1, ABCG8, NR3C1, AR, GSTT1, MARK2, ARL6IP5, SMTN, FABP3, ADM2, GLO1, C2, ICAM1, NR1I2, ILK, TPH1, E2F2, WNK4, HRAS, GDNF, SULT1A1, PRKAA2, STK39, PTPN1, DRD2, CCR5, PIK3R1, BMP1, VNN1, MKKS, RETNLB, MAPKAPK2, NFATC2, SLC12A3, VDR, KLKB1, TGM2, HLA-DPB1, SCNN1G, ACE, PARP1, LIPC, S100A6, ADRB1, RAF1, CACNA1C, MRC1, NBN, SOD2, SIRT1, CALM1, HPGD, HSPB2, COL1A2, LPL, PDYN, EPOR, TAC1, PROC, SCNN1A, PDIK1L, PPP3R1, CDKN1A, HSD3B1, GGT1, NDFIP2, ITGB1BP2, VHL, TIMP1, MAPK14, HLA-DRB1, CPE, MCAT, C4A, FASLG, CYP3A4, IL6, TACR1, NOS3, CXCR2, MYC, RCAN1, PDE5A, STIM1, CAT, GCGR, APOBEC3F, MAT1A, HPCAL1, ACTN2, TRHR, ECE1, TGFB3, NOS1, MMP2, G6PD, TPH2, HOXA5, ANKRD1, HSPB7, APOB, BTN2A1, VWF, CYSLTR2, THBS1, ENG, PRKCG, CASP3, TNFRSF10A, CYP7A1, CYP11A1, PLCD1, TGFBR2, LMNA, PLA2G7, USP2, WT1, CXCR1, NFATC3, CLCNKB, TXN, CLCN3, CAV1, MAPK9, IL36B, TGFA, PON1, IL1A, MTMR9, F5, WNK1, COL4A3, RHOD, NHERF2, ADH5, CASP8, MMP7, BNIP1, WNK2, SERPINA3, CLOCK, IER3, SRY, TRPV1, ACAT1, CASP9, THBD, CYP3A5, CYP2J2, TNFRSF11B, PTGIR, ADRB3, ACTG2, FAAH, FGF5, FABP2, MUC5AC, INSR, GATA4, EGF, TBXAS1, FANCB, BMP6, SCN2A, SCN7A, ABO, ALOX15, GH1, CMYA5, KLK11, GRK2, EDNRB, CMA1, PPIG, YY1, CXCL5, NR1H4, NPY, IL1B, PKD1, SELL, DDAH2, GHRH, FLT3LG, GAL, GSTM1, HRH2, IL18, ANGPT2, KLK1, PTPRO, CALCR, LGALS2, ESR2, HSF1, CYP11B1, SLC6A9, DRD3, APEX1, CD63, APLNR, GLI1, ROCK1, IL1R1, CYP2C19, ATP2A2, HLA-A, PON2, ADD2, FSHR, ELP1, TBXA2R, GRK5, PLD2, GDF15, GABBR1, TH, SDK1, S100A4, KNG1, BRIP1, ATP6V0A1, NHERF1, CYP11B2, TIMP2, LEP, HLA-DQA1, RARRES2, KITLG, B2M, CHGA, NOS2, MMP14, PAG1, EGLN1, GCG, GRP, MTPN, MYOCD, BCL2L1, PCNA, SHC1, NR4A2, LMX1B, CDH5, TNFRSF1B, FABP6, AQP4, MAP2K1, RAMP1, ESR1, RABGAP1L, CYP27B1, PGD, YEATS4, HSPA1A, PTH, PPARGC1A, IL13RA1, HSD11B2, NPY1R, ACE2, STAT3, SLC2A9, AMY1A, SPAG5, GJB1, CRP, TXNL4B, JAK1, VIP, CYBB, GPX1, MEF2A, COL4A1, MAOB, FN1, PDGFD, USP1, F3, UCP2, CP, CAV2, NPY2R, PLEKHA7, TBXT, ELN, PRKN, KCNMB4, GC, NPPB, ADRA1A, DCP2, PRAM1, ROCK2, DNAJB11, MFN2, HDAC2, CFH, CAPN10, PPBP, CD4, APP, IGF1, PLAU, GNA14, CYP3A7, IL2, NPHS1, CYP1A1, HNF1A, ADRA2A, SCG2, CABIN1, GLUL, SMAD3, ADD3, PAH, POU5F1, IL10, NOX4, HSP90AA1, SPANXC, HSD11B1, RGS20, CYP2D6, NEDD4, GNG2, BBS4, SLC12A6, RPS6KA3, MMP3, NCAM1, NOTCH4, CD59, EPAS1, NDUFC2, ERI1, ABCG5, GATA5, QPCT, XDH, ARHGEF1, RETN, NCF1, CCN2, BCL2, DRD4, PDGFRB, CYP2C8, MAPK1, TRPM4, SLC4A8, ALB, MAP1LC3B, ACVRL1, IL11, LINGO1, CYBA, CRY1, AXL, NPPC, PSMB9, HTR2B, ACSM1, ATP1A1, MTR, PAPSS1, FYRD1, ALOX12, CXCL12, SLC12A2, HLA-DQB1, SOD3, SLC6A4, RET, PLG, AHR, GYS1, MEOX2, TF, FKBP1A, IAPP, ADRA1D, AGTR1, BMP4, LPCAT3, HTR1A, CACNA1D, NF1, KYNU, MYH9, EDNRA, SLC22A3, SF1, CXCL10, HDLBP, ITGA4, KCNB1, CTLA4, ADIPOQ, DDAH1, HMOX1, TG, ADRA1B, IL1RN, AGT, PRKG1, VEGFA, MAPT, SLC9A1, AHSG, TNF, GPR25, GNA12, ADRA2B, HMOX2, TNFRSF4, JUN, HCRT, MSR1, KCNN3, RAC1, HBA1, SLC17A5, IL17A, GCLC, LDOC1, ABCB1, UMOD, BDKRB1, TNNI3, MMP8, IFNA1, TGFB1, PDC, STAT1, INPPL1, GSTM3, MT-CO1, NFKBIB, KCNJ1, ITGA2, SLC16A1, APOC3, ADORA1, PDE4D, PLA2G1B, ARRDC3, SMAD2, GNB3, GJA5, MTHFR, SP1, SLC2A1, CYP2C9, MYOC, ABCA3, GJA1, RNLS, SELP, ZNF652, ATP5MC1, VCAM1, PTEN, EMC8, EPHX2, PLCD3, SCNN1B, LGALS3, GNAI1, CYP19A1, NPR1, HMGCR, CX3CL1, PAK1, INS, IL6ST, PENK, EDN1, LEPR, EPHX1, CDKN2B, UCP3, SLC4A1, XYLT2, ANGPT1, SMAD1, CKS1B, NPHS2, GJC1, ABCA1, EGR1, ADCY10, CA2, TXN2, RACK1, AQP2, PRDX5, CLU, KCNN4, TXK, EPO, S100A8, SLC4A2, CCNA2, KCNJ11, OXT, CD36, APOA1, NEDD4L, KCNA5, CXCR4, CACNB2, EDN3, FBN1, IRS1, SLC8A1, APOL1, F11R, FOS, TRPC6, BMPR2, RAMP3, TRPM6, PRKAA1, GABRA6, MGAM, PRL, SLC5A1, CREBBP, GUCA2B, MMP1, NOX1, DMD, IL15, ANXA1, TRH, RAMP2, RYR2, APOE, CST3, AKT1, ARAP1, SLC26A6, PPP1R14A, ACP1, ERAP2, AVPR2, ATP6V1B1, ISYNA1, PIM1, ATXN3, TGFBR1, PECAM1, AVPR1A, IL13, NEUROD1, EGLN3, HAO2, ALPP, MC3R, CD8A, DDIT3, HIF1A, DRD1, PREP, IGF1R, NPR3, GJA4, VAV2, THRA, GRK3, TLR4, GORASP1, SLC6A2, HLA-DOA, RLN1, MC4R, SP2, IKBKB, FGF2, CCR7, CCL23, CTSB, KCNE1, DNTT, THBS4, ACHE, CD2, CALCA, ATF1, GCA, ILF3, PTGS1, PLAUR, SERPINA4, HSPD1, RFC2, SUCLG2, LDLR, CDH13, LPIN1, CHEK2, CRHR2, CD200, SLC9A3, PRKCA, CPB2, A1BG, ATP1B1, SLC2A5, CYP17A1, ALDH2, ADD1, SGK1, PROK1, PTGS2, HLA-DQA2, G6PC1, NTRK1, UCP1, JAK2, CCL5, BCR, CCND1, EP300, PCSK6, CSK, TRPC5, C3, REN, CACNA1H, NPY5R, CYP1B1, CCN1, GHRL, HSPA4, PDPK1, OLR1, PPARA, ACSM3, SRC, RENBP, TAP1, PTHLH, UTS2, SLC22A6, RHO, ITGAM, ADRB2, SPP1, RTN4, HFE, DBH, ARHGEF12, SOAT2, CSMD1, ADGRV1, NFKB1, APLN, RGS2, CORIN, PDE3A, CYP4A11, KCNQ1, KCNMB1, PSMA6, SERPINE2, PPARG, PROM1, SLC24A4, MT-ATP8, SUCNR1, CYP21A2, BMP2, COG2, CTF1, PNMT, CETP, F2, DPP4, CARTPT, ADORA2A, FGFBP1, SLC26A4, CCN4, IGFBP1, GNAS, LNPEP, IL4, HLA-B, CD19, SERPINE1, SLC12A1, HTR2A, AVP, GHR, SERPINA1, PAPPA, SLC22A2, DEFA1, IFNG, ATP1A2, UCN, SGPL1, GATA6, PRCP, PEPD, FURIN, HBB, NT5E, CDK5R1, PRDX3, TFRC, PHEX, PTGIS, RGS5, CDKN2A, TBK1, ADAMTS13, KCNK2, ENPP1, IGF2, VEGFB, PPY, IL7, KCNJ10, TNC, NGF, EGFR, CYP1A2, AGTR2, DSP, FUT1, GAPDH, PPP1R12A, ITGAL, CAST, SORBS1, CRH, PHB2, S1PR2, ELANE, C5AR1, GRK6, MPV17, AHSP, HGF, ALOX5AP, GSTM5, KISS1, CEBPZ, GCH1, XYLT1, HNRNPAB, IL2RA, LPA, CYP4F2, S1PR1, CXCL8, ACADSB, FMO3, TLX2, PRSS8, MAPK3, P2RY2, DNASE1, BDKRB2, GRK1, NR3C2, ADM, SLC34A2, CD34, AQP1, HP, SMURF1, PROS1, PFN1, PLAT, DCN, PRRX1, BLK, CDH15, SMAD7, ANG, EMILIN1, SLC2A2, GRK4, ID1, GPA33, GTPBP4

Column: srep40154-s4.xls-3_Disease-related_genes-Unnamed_9
Caption: Supplementary Table 3
Genes (141): PGR, ADRA2C, HIF1A, AOC3, FXYD2, P2RY12, PDE6G, ACHE, ACE, GUCY1A2, CHRM1, SCNN1D, SLC18A1, SMPD1, CALM1, SLC6A2, CA9, CHRM5, P4HA1, SCNN1G, PTGFR, NPR1, ADRB2, CHRM2, AGTR2, SELE, TNNC2, PTGIS, NPPB, HRH2, PTGIR, CHRNA2, KCNH6, SLC9A1, KCNH2, NR3C1, SLC18A2, PDE11A, CACNA2D3, HSD11B1, PDXK, SLC12A3, CACNB4, SLC6A4, CA1, SLC12A1, CA2, HTR1B, HTR1A, TNNC1, PAH, DRD1, PDE4B, CACNA1F, CACNA2D1, CA5A, CHRNB4, KCNH7, ADRA1B, PPARG, PTGS1, CACNA1G, MME, PLAU, MAOA, ADRB1, ADRA2A, REN, KCNMA1, PLAT, CHRM3, KCNA1, GJA1, CACNA1D, ADORA1, CA7, CHRM4, ADRB3, ACE2, PDE5A, CACNA2D2, PTGER1, ASIC1, CACNA1C, SHBG, PDE1A, CACNA1B, PTGER3, MMP2, CACNB3, PDE1B, TRDMT1, PDE4D, SCNN1B, PPARA, ADORA2A, SLC12A2, LTA4H, EDNRB, ATP1A1, VCAM1, CACNG1, CACNA1H, PDE4C, AR, VEGFA, AKR1C3, CA4, CACNB2, CYP11B2, CACNA1S, CA12, KCNJ11, KCNJ1, EDNRA, PPARD, CACNB1, PDE6H, CHRNA10, CACNA1A, DDC, KCNE1, AGTR1, ASIC2, MAOB, SCN5A, PDE4A, HRH1, SLC6A3, CHRNA3, ADRA1D, DRD5, NDUFC2, NR3C2, SRD5A3, JUN, ADRA1A, KCNQ1, SCNN1A, CACNA1I, ADRA2B

Column: srep40154-s5.xls-Sheet1-Unnamed_1
Caption: Supplementary Table 4
Genes (372): POLR2E, CHMP5, CKB, GPR162, SEC13, GABRP, TFPI, PIK3R1, MDK, ABCC9, SLC1A3, FPR3, SPINT2, FLNA, HCRT, DLG4, MUC1, AZU1, TYRP1, MSH3, SMN1, SCAP, ITGA2, TSHR, ABL2, HSPB8, TFRC, PROM1, PEBP1, ACSM3, SRSF2, GSTO2, IGSF6, PPOX, DLG1, ANXA7, PSMD3, HPS4, CH25H, NEFM, CEBPB, MAPK11, KLK1, TUBB3, YWHAZ, C1QB, CLIC1, TCF4, SEZ6L2, SAR1A, NTRK2, DAPK1, SMG1, EGR1, GRK5, SLC22A5, FAIM, SERPINI1, IGF1, PSPN, TRIP4, RGS4, TTR, CCL2, AMFR, FGF2, CNR1, CLDN11, CSPG4, HMCN1, SERPINA1, MT1E, FPR2, GRN, CXCR4, CD55, DNMT3B, GNAT2, CHRNA4, CREM, SH3GL2, NTM, KCNN3, MEOX2, EDN3, DDAH1, KCNJ10, DBNL, SPATA6, HIF1A, OPRK1, SERPINF1, VPS35, HTR2A, PCDH11X, IRF9, APH1A, MYD88, MX1, MARK2, KCNA4, SMAD3, SCG2, ATG9B, RFC4, NFATC2, BMP7, BIRC3, ELP1, JAG1, PDGFB, HPSE2, LMNB1, IRS1, ENO2, CASP6, OPRD1, CSF2, GRIA1, IGF1R, SLC17A6, STUB1, NCOA4, APOA2, DUSP19, RHOD, MGAT5, PLCD1, IGBP1, MED1, SYCP2, NR1I2, CX3CR1, KCNB1, EPHA1, ADAM9, METAP2, ITIH4, COLEC12, RIGI, CASP2, TFPI2, LAMTOR2, OPRL1, SLC6A4, FKBP4, KLK6, RAP2A, MAP2K3, LRP1B, COX10, GPR75, NOMO1, THRA, CD63, PTPN1, CTSC, PON1, NRCAM, FYN, FEM1B, RAB7A, SSTR4, LRG1, ERG, CSH1, BHLHE22, SPON1, HTR2C, IFNA1, CD74, CDK20, GDI2, TLE1, LIMK2, GRIN1, DNM1, HTRA2, KCNN4, DHCR24, SSB, ZFP36, HDLBP, INSR, TFF1, TERT, RNASE2, ALOX5, MDH2, CASP7, ACYP2, IFNGR2, RBPJ, ANXA5, PHB2, APBB1, CCNA2, ABCB1, BCL3, AGER, CHRM3, FAP, BLVRA, ATP7B, PFDN2, CRH, NTHL1, AGTR1, POLD4, CHAF1B, ADI1, FOXP2, ITGB1, TPH1, THY1, SHC3, IRF2, AOC3, RIPK4, IL36RN, CXCL1, PDK2, H6PD, GPX4, BACE2, GGA2, SPTB, TIMP1, CAVIN3, MT3, MEF2A, MAP2K6, LIF, GCDH, GRP, KRT3, PGK1, PDK1, FHL2, NLRP3, POMC, LRP3, PSMA2, LIPG, AAGAB, CDH13, RLN1, MT1G, EPHA4, CEL, BIK, CRYGD, CTSG, CAMLG, PTGES, CREBZF, DSTN, BBS9, OGT, CRYBB2, AHCY, PRSS1, GRIA3, LRP6, APH1B, CDR2, CLTRN, AMD1, NTF3, CRP, MAP1A, LTF, IGF2R, CAMK2G, TKT, MLF1, SREBF2, P4HB, HM13, CD200, LMO4, PRSS3, CA3, MALT1, F8A2, OASL, AQP4, WNT3, ASCL1, LMNA, PLP1, RNF130, NECTIN2, DIO2, HMGB1, DRD2, AXIN1, HMGCR, WNT1, HSPB1, THTPA, IDH2, SHANK1, FTL, TPM3, DSC1, PRB1, RFC1, CTCF, EGF, NRGN, HSPA5, SHC1, ALOX15, EIF5A, ACTN4, TLR2, CALHM1, POLG, SOD2, SIAH1, KATNB1, NRP1, IL10, PSMC4, OSTN, PDHX, CCL3, ASAH2, GOLM1, MAOA, THBD, PCSK9, TRADD, CDC25C, CYP2D6, STARD3, NXT2, CCN6, LHX8, KCNA5, PIEZO1, ITM2B, OXT, DUSP4, UBE2M, PLCG1, PARP4, HSPA4L, CDT1, HSPA4, SIRT3, HNF4A, RHOH, EPHB2, TSTD1, CDK9, LIMS1, PCSK1N, PAM, HDAC6, LIPA, NAT2, EDN1, MECP2, ERN1, GPR50, NOP2, P2RX7, EIF2S1, NME1, ADAM2

Column: srep40154-s5.xls-Sheet1-Unnamed_5
Caption: Supplementary Table 4
Genes (439): PNLIP, CDR2, FBN1, TGM2, ACE, SOX18, ACTA1, BCL2, SART3, CACNA1F, LEPR, F2, PCOLCE2, PLAT, DSP, OPN4, CTLA4, GFRA1, KRAS, PRCP, AKT1, HMGXB3, MMP9, GJC1, ITPA, IAPP, PCNA, F11, LPL, NEDD4, KATNB1, BDNF, SYVN1, IL18, GATA6, FABP6, MMP25, RNF130, ZIC2, GNAS, ATP1B1, HAT1, CRYBB2, ADD2, CFD, ITGAM, NPPA, TRPC4, SOD1, PRKAA1, GSN, C1QL1, DGKB, SRF, MSR1, PDE1C, MDH2, MMACHC, ABCB7, GCM1, PRKG1, XDH, GIP, G6PC1, NCAM1, KCNG2, BTN2A1, PTH, PROM1, MT-CYB, VEGFA, TRPC3, ABAT, SCNN1A, TBX2, SMAD3, MAPK3, TPT1, HSPB7, RS1, SOD3, KDR, MMP2, ADRB1, KCNJ5, PTGS2, GPX1, CETP, FGFR4, CSPG5, CYBB, RETN, TNNI3, NCF1, CHD3, PIM1, PAH, REG3A, VIT, AGL, GH1, CTF1, GSTT1, NT5C2, TFB1M, CDH13, NTRK2, CFTR, GRIA2, ARG2, RLN3, CDKN2B, ALAS1, SFTPA1, CD8A, PTRH1, CHD1, SLC6A3, DRD4, TAP1, PEX5, CYP7A1, DRD1, TRPV6, CEBPA, EFNA1, SNAP25, MBP, SERPINE1, GBGT1, ADCK2, GFAP, CLIC1, RAMP3, SMAD1, PLA2G5, TBXA2R, NCOA6, GLO1, JUN, A1BG, STEAP4, NOS3, PRNP, ELN, NTSR1, ODC1, TIE1, MYH11, NPPB, CAPN2, GHR, ACTG1, ATP2A1, EPOR, C1QB, PAM, ACTC1, XRCC1, AVPR2, EMD, CAMK4, GNB3, MASP2, AIFM1, PRRT2, MUSK, HPS1, AVP, ADCY10, ABHD5, HSD11B2, SLC25A40, HBG2, PRDX3, LMNA, IFNL3, ASPM, SDHD, ERAP2, FOS, HPGDS, ACADM, AHR, RGS1, CRYAB, EPAS1, ATP5PF, RAMP1, ROS1, CYP1B1, OPTN, HEXA, TPK1, ADRB2, ADRB3, IL15RA, CHRM1, PIK3R1, G6PD, SLC6A9, IL1B, PKD1, ROCK1, CLDN1, EPHA1, PKLR, CALCA, PRB4, XRN2, SREBF1, PDAP1, SLC18A2, MC1R, POLE4, CEBPB, SPAG9, PTPRN2, BLMH, PPIB, CAV3, AGTR1, KEAP1, NUDT6, SGSM3, YEATS4, SLC2A4RG, KCNJ11, PGR, ECE1, HMOX1, GDNF, RELA, RNLS, MED1, CYP17A1, BMP3, AGT, GC, NFKBIB, ESR2, LMX1B, NBAS, ICAM1, PTK2, APOE, MTHFD1, ACD, NR3C1, CPB2, GJA5, PICK1, SHE, GSTA4, VWF, MAPK9, PROS1, HAMP, TAC3, UCP2, SERPINC1, FASN, EDNRA, IL6R, EDN1, PSMD4, KCNG3, NR3C2, STATH, CYP2B6, ABCB1, S1PR2, PON1, FKBP1A, INPPL1, PTEN, CXCL8, NFATC1, AS3MT, PTGER3, FGA, CPA6, TNF, CORIN, HADH, RAB34, XYLT2, NEFL, NOS1, PTGER2, HNF1B, MME, ITGA2, PRKACA, HTR2B, PCCB, LEP, ATP2A2, PPARG, CHRNA4, NOSIP, KCNV2, APOB, TMBIM6, CTBP1, TIMP3, MTHFR, HBE1, IRS2, AHSP, EDNRB, PDE1A, MYOC, OPA3, FZD2, SMN1, VCAM1, BECN1, NEDD9, DESI1, CRCP, TGFB1, POMC, PPA1, GIPC1, HSPB1, LTBP1, ADIPOQ, NFKBIA, CD36, THBS4, AIMP1, SRSF3, GLTP, IFNA4, EGF, PBX1, NOS2, PRF1, DBP, CYP2C8, NOX4, RALGDS, ZBTB38, GALC, TXNRD1, TTR, AGTR2, SLCO2A1, CTRL, IGFBP1, DICER1, APRT, GNL3, TIMP2, STK39, IGF2R, MTNR1A, ALMS1, HAO2, EDA, MTHFD2, VAV3, IGF2BP1, CYP11B2, CLUL1, SFTPB, NFKB1, MYH9, TBXAS1, HMGB1, PTGER4, SHBG, PPBP, NCF2, PGF, LPA, GLP1R, HDLBP, MLC1, MT1E, CNTLN, ABCC11, PSMD9, IL6, CHGB, CRP, TGFB2, MAPK1, POLR2E, AZU1, UBL4A, TRPC7, ATG9B, HDAC5, SELP, RPS4X, CGB5, TPD52, LTA, PVR, NISCH, SDHA, CTTN, PROC, CXCL5, PCDHA8, AFP, FABP4, ADD1, CPAP, CHM, ICAM2, SOCS1, GPR50, ETV3, PREP, LPCAT3, ALPK3, IL10, TNNT2, PSEN1, LDLR, TFDP1, RCAN1, AKT3, BMPR1B, EDN3, SDHC, TIMP1, TXNIP, PLCD1, LCAT, CDKN1C, SPPL2B, GART, PTPRC, EPHX2, CNR1

Column: srep40154-s14.xls-14_Mutation_events-Unnamed_4
Caption: Supplementary Table 13–16
Genes (71): HLA-C, SOD1, GNB3, GALT, PCLAF, SLC22A5, BRCA1, AGT, CASR, G6PC1, FGFR2, CELSR1, IL6, COL2A1, RYR1, PTEN, BCHE, RET, GGT1, MC4R, FOLH1, CA5A, GSN, RHO, TG, FGFR3, MTHFR, UGT1A1, CHEK2, PTS, F2, TBX5, TFPI, AXIN1, CYP1A1, IAPP, TGFB1, PMM2, FANCG, BRCA2, COMT, ACE, APOE, MYH14, IFNG, THRB, WNT11, COL3A1, ABCG1, HFE, HMBS, PSEN1, TLR4, SLC5A1, TTR, POU1F1, DRD2, STK11, PAX6, GSTP1, FCGR2B, FANCA, NOS3, ATP8B1, CXCR2, NOTCH4, ABCA4, G6PD, SNCA, SLC25A15, CTLA4
